Paper: PMC9992550
Gene lists read by software from the paper's tables and supplementary files (Rummagene). Names were converted to human gene symbols, whatever the organism studied; row order is not kept.

Column: fgene-14-1133615.nxml--Gene
Caption: The primer sequence of each gene was shown in **Table 2**  Sequences of the RT-PCR primers used for each geneFADS2PIRNOX4ENPP2TFAP2ATIMM9ATF3GAPDH
Genes (8): ATF3, ENPP2, FADS2, GAPDH, NOX4, PIR, TFAP2A, TIMM9
